Gene lists read by software from the paper's tables and supplementary files (Rummagene). Names were converted to human gene symbols, whatever the organism studied; row order is not kept.

Genes (15): COL1A1, PGA3, TXNIP, S100A6, PGC, S100A4, FN1, PGA5, FABP4, TNC, EGFL6, IGFBP5, S100A10, LIPF, LOXL2
Column: DataSheet_1.docx-1-Genes
Caption: to β-actin. The primer sequences of all RNAs used for qPCR are recorded in **Table S1**  Click here for additional data file

Paper: PMC10169567
